Paper: PMC10206047 (part 6 of 6)
Gene lists read by software from the paper's tables and supplementary files (Rummagene). Names were converted to human gene symbols, whatever the organism studied; row order is not kept.

Column: Table3.DOCX-0-ICGs
Caption: Click here for additional data file
Genes (81): ADORA2A BTLA BTNL2 CD160 CD2 CD200 CD200R1 CD22 CD24 CD244 CD27 CD274 CD276 CD28 CD33 CD40 CD40LG CD44 CD47 CD48 CD70 CD80 CD86 CD96 CEACAM1 CEACAM5 CSF1R CTLA4 FGL1 HAVCR1 HAVCR2 HHLA2 HMGB1 ICOS ICOSLG IDO1 IDO2 IL10 IL10RB IL2RB KDR KIR3DL1 LAG3 LAIR1 LGALS3 LGALS9 MAG NCR3 NCR3LG1 NECTIN2 NRP1 PDCD1 PDCD1LG2 PVR SIGLEC10 SIGLEC11 SIGLEC12 SIGLEC15 SIGLEC5 SIGLEC6 SIGLEC7 SIGLEC8 SIGLEC9 SIRPA SLAMF1 TGFB1 TGFBR1 TIGIT TMIGD2 TNFRSF12A TNFRSF14 TNFRSF18 TNFRSF25 TNFRSF4 TNFRSF9 TNFSF14 TNFSF18 TNFSF4 TNFSF9 VSIR VTCN1
